Paper: PMC10950784 (part 1 of 4)
Source: Rummagene, which extracts columns of genes from supplementary tables. Genes are given as human symbols even where the study used another organism, and not in the table's order.

Column: 43587_2024_575_MOESM3_ESM.xlsx-PMD-Sen_D0-Genes
Genes (771): THBS2, JUP, CDA, AAMDC, ANXA11, RRM2, TKT, CALD1, CNPY2, DHFR, SRP72, CLEC3B, PPIA, HKDC1, ATP2A3, YWHAZ, LGALS3, ACTA2, ELAVL1, FGF7, RPLP2, CCT8, STIM2, HSPD1, STMN1, LRPPRC, CRMP1, PLOD2, EIF4A2, CFL1, MOXD1, REXO2, FBLN2, P4HA2, CORO1B, EIF4G2, MYL12B, ALDH1B1, SFPQ, MAN1A1, RPL21, THBS1, PAFAH2, FERMT2, AK2, GM2A, IL6, LRRC59, PSMA7, COG1, PRKAR1A, RAB2A, NEDD1, NACA, EHD2, SRRT, DMGDH, PDLIM7, F3, LMNB2, VBP1, EIF2S3, PRPS2, SMARCA4, FRYL, PTX3, COL14A1, CYFIP2, SORD, PAICS, ALCAM, RUVBL2, CBX3, P4HA1, IGF2R, EHHADH, ACAP2, PSMB7, PUM2, BST1, USP5, ARCN1, NAMPT, EFNB1, CST3, NCF2, CXCL2, TOMM34, UCHL3, PGD, MORC3, SEPTIN7, S100A4, ACOT7, RAD23B, HSPA5, DAG1, GNA13, SLC3A2, HBD, PNP, DOCK9, S100A6, RPS11, LAMA1, FASN, PRSS23, VIM, PDIA4, PLAT, DENND4A, ARPC3, PTGS1, ARPC5, CTSL, FKBP14, GALNT5, IMPDH2, SDC4, LAMB1, MAP4K4, PTGIS, TPM1, DBN1, VEGFA, ZNF706, IFI35, COL15A1, RAB5A, RHOA, VPS35, THOC5, SYNPO, PDLIM5, UBA6, STXBP3, RBM3, RAB15, RCN3, GLRX, TUBB4B, GSTO1, PRDX5, CD59, EEF2, KLC1, RPL36, FBN2, CYCS, GSTP1, NUP85, TNFRSF11B, OAF, TLN1, TAGLN2, CAND2, LRP8, LMAN1, EIF6, HSPA2, GMPPB, DDAH1, GPX1, CNN2, PSME1, RAD50, IGFBP2, COPB2, RBMS2, COMP, CAP1, FGFR3, UBB, TPM4, PLEC, CD109, ADD1, ERP29, CRIP2, NUP155, PPP2R1A, COTL1, MSH2, RALBP1, VPS39, PSMA5, RANBP1, NASP, MYO1B, ECM1, IL1A, HNRNPD, SNRPD3, PRDX4, GGH, TIMP2, COL6A1, SUMO3, AHSA1, ATP6AP1, RAB33B, HNRNPM, DDB1, COPG1, VASP, ARHGDIA, CSTF2T, MXRA5, PPP1CB, SUB1, MAPRE1, RAB6A, CD248, CXCL3, HSP90AB1, SRI, LAMC2, NEK1, ACTR3, IGFBP4, SQSTM1, RPL10A, NAA25, BLZF1, KIF1A, MYL9, PHGDH, CDC37, TALDO1, RBM7, EEF1A1, ANXA6, CTPS1, PPP1R14B, PDAP1, CDC34, SUMO2, GSPT1, MOB1A, CCL20, NEDD8, SERBP1, DCTN2, ACSL4, ANXA2, ACO2, CCT3, CAMK2G, TBCB, SLC25A5, IGFBP7, COL5A1, SEPTIN9, FABP5, PPP1CC, RPSA, LASP1, EHBP1, KRT10, KLF4, PPAT, ALDH1L2, TNIK, DNAJB11, OS9, SH3BGRL, NUTF2, MAP2K1, FLNA, GLYR1, AREG, SDAD1, THY1, SEC22B, CAPZA1, RPS16, PALLD, PFDN2, MT1X, LCA5L, MT1G, NANS, NR3C1, LACTB, IARS2, ARPC1A, LRRC47, CDK1, CMPK1, NAGLU, HSP90B1, PCNA, EPB41L2, COL5A2, TUBA1A, CSE1L, TYMS, PTGES, HSPA9, LMNB1, PRNP, GAS6, ZNF207, GSN, HMGB3, MAPK14, NONO, TNFRSF10C, SPTBN1, CSRP1, TPM3, ACBD3, PGK1, GLUD1, TPT1, MOB1B, PFN1, GNL2, CTSB, PLOD1, TOR1AIP1, CDV3, TFG, FGFR1, AKR1C1, CTSC, FKBP4, HUWE1, KIAA0930, PIN1, LMNA, FYN, HMGA2, ITGB1, ACTR1A, CALR, SERPINB2, TSN, FAM3C, DBNL, TXNDC17, FHOD1, GREM2, KIF1B, SND1, PCDH1, ASPH, EREG, CNN3, MAP1B, COL11A1, SLC1A5, SNX18, EMILIN1, NES, KITLG, ENO1, PGM3, AKAP12, SERPINH1, URB1, RPL10, CORO1C, CDH2, MATR3, VEGFB, IDH1, ALYREF, B2M, DYNC1I2, YWHAH, COL4A1, CDH13, COL6A2, GOLGB1, FUBP1, VCAN, GOT1, PDCD5, TFRC, MT1E, GBE1, GLRX3, CFH, MYH9, CKB, ANXA1, HEXA, UGDH, UBE2D3, SMPD1, AGRN, SMS, HMGA1, COL7A1, SEPTIN11, VILL, PEBP1, BAX, PTMS, PKM, DNASE2, TUBB2B, CAMK2D, LUM, TCAF1, CNOT12, RRBP1, EIF4G3, SMTN, TWSG1, DNAJC8, RALA, HNRNPK, CAPN2, MACF1, HNRNPU, SH3BGRL3, NUP93, SDC2, COPE, CTSD, ARHGEF18, CHMP1A, MAP3K9, FKBP10, MYL6, COL6A3, PTGES3, PHPT1, NRG1, CCL2, COL3A1, PLXNB2, RRM2B, BCAT1, WDR1, BAG3, CALM1, HNRNPH3, ERCC6L, CSRP2, HSP90AA1, ITIH3, HGF, PDXK, C7, NT5E, PLTP, RAB1A, EGF, ARPC4, PRKAG2, SOD1, MTHFD2, MINK1, MRTO4, CROCC, MAMDC2, UBC, BASP1, EXT2, AKR1B1, ATIC, DSP, CCT2, PSME2, SH3BP4, DCN, ANPEP, CTTNBP2NL, HSPA6, STOM, S100A13, VCL, KIF5A, HSPH1, PHB1, MT2A, RTCB, USF2, ADAM9, TSR1, ACTN1, FBL, RPS5, LDLR, CSF1, TBXAS1, USP14, HMGN2, NGF, ATP2B4, RAB32, KRT17, FGFR4, COPA, ACTB, SLK, TPM2, DST, IGFBP6, SIL1, ATRN, CMTM6, S100A10, GALNT2, HNRNPA3, COPB1, EPM2AIP1, MASP1, PIGF, TGFBI, S100A16, BMS1, ATF7IP, TTYH3, HMGB1, PFKP, CANX, MARCKSL1, COL12A1, AP2A1, GNAI2, CXCL12, TUBA1B, MVD, TNFRSF1B, UBA1, ACTR2, EIF5A2, SPIN1, CD151, RRP7A, NID2, BID, RAB2B, HSPA4, LOX, STIP1, SYNCRIP, HK2, PA2G4, TXLNG, GPC1, PARVA, STAT1, MMP19, LGALS1, RPL18A, MANF, UBR4, PLAU, IL6ST, SLC33A1, NEO1, TSPAN9, COL18A1, GDI2, PANK3, FHL2, NOMO3, HSPB1, DDX1, SF3B3, NOP14, MLLT1, PDIA3, GDF15, ITGA3, QSOX1, G6PD, PAFAH1B1, SLC2A1, GNG12, DPP4, PDZK1, GNB2, HNRNPA1, TRHDE, APEH, PCMT1, FDPS, EGFR, KHSRP, DPYSL3, PYGB, ICAM5, CKAP4, YWHAQ, PTGES2, OPTN, FLNB, HSPA13, EHD1, PSMD8, COL1A2, HSPA4L, NRP1, RPL11, ESD, YWHAB, ILF3, UCHL1, TUBB2A, LIMA1, FAS, PVR, ITPR1, RAN, XPNPEP3, SET, PGM1, MXRA8, SEC23A, SCRN1, ITGA5, SHCBP1, PDLIM1, ERP44, C1S, ARPC2, ANG, TAGLN, ACTG1, KANK2, RHOC, ATP6V1B2, TNFRSF1A, TUBB3, CDS2, MYH10, MYL12A, MMP1, PSAP, EFEMP2, RUVBL1, TANC1, PLIN3, EFEMP1, LAMB2, ATP6AP2, RPE, MTPN, PON2, SEC13, LAMA5, PDCD6IP, FBLN1, TBC1D7, KPNB1, FAH, CDC42, HNRNPA2B1, HNRNPH1, AHNAK, DYNLRB1, NPEPPS, ACTG2, PFN2, SOD2, TXNRD1, GOLM1, NAP1L1, RAB1B, HSPG2, ACO1, GNS, COLGALT1, CBR3, SERPINE2, SLC39A14, CTHRC1, IRS2, PAFAH1B3, THUMPD1, CXCL8, EIF3F, CAPZB, ITGAV, SNX9, VEGFC, PPT1, CAB39, FSCN1, ABCC1, FUS, ILK, DARS2, HDGF, TMEM259, NNMT, PTGS2, ARHGEF12, RCN1, EIF4EBP1, RPS26, GOLGA1, PPP1CA, SETD3, CALU, TXNDC5, MYDGF, IGFBP5, CD99, CDK20, VAMP3, CCT5, AIP, DYNLL1, PGAM1, TUBB6, P4HB, RAC1, SOD3, PRELP, STC2, TRIM4, SPTAN1, DUT, UBE2N, LAMA4, RACGAP1, RBMX, NHERF2, PLS3, UFM1, ADAM10, PAFAH1B2, AIMP1, NID1, PEA15, RAB5C, VGF, GLO1, CD44, CDH6, IPO9, ESYT1, GAPDH, CSPG4, TUBA1C, CD81, SNRPG, RPS12, TGFB1, TPI1, HLA-C, CAPZA2, MVP, TXN, HNRNPDL, OSTF1, PRDX1, PROCR, RDX, ETF1, SSB, PCOLCE, MSN, CAPG, LAMC1, FSTL1, AKR1A1, NUCB2, NPM1, PDLIM4, ICAM1, PTPRK, EZR, PC

Column: 43587_2024_575_MOESM3_ESM.xlsx-PMD-Sen_D1-Genes
Genes (602): PON2, A2M, JUP, ANXA1, SMTN, S100A16, ALDH1L2, ARHGDIA, NANS, CCL26, LUM, IGFBP4, NASP, DPP7, PRDX1, MMP14, SAMD4A, COPB1, CBR1, APEH, MASP1, PLAUR, TIMP2, PHGDH, SLC1A5, AKR1B1, ITGA3, MAT2A, AHNAK, C1S, ACO2, MRPS5, P4HA2, TWSG1, ARPC5, ACAT2, CLUH, SRI, COL5A2, CCT2, YWHAB, IL6ST, ITGA5, GOLGB1, PTGR1, TALDO1, CTSL, FKBP9, PRNP, GRN, COL4A1, CCT6A, MT2A, HNRNPU, COL7A1, TNFRSF1A, PDLIM1, NT5E, NDRG1, GLUD1, TCP1, TUBA1B, BASP1, SYNPO, DYNLL1, SLC25A6, RPS2, PROCR, NUFIP2, MORC3, EPB41L3, AKAP12, EXT2, CTSA, IL1B, PSMB3, CD99, POTEE, TOMM34, GNG12, LYN, TBXAS1, HSPA8, IL6, LAMA4, FGFR3, ALYREF, RAD23A, EFEMP1, FHOD1, HSPA2, NOMO3, CSPG4, ETHE1, PRDX4, CLEC3B, CTSB, YWHAG, OTUB1, LACTB, ANP32B, FUCA2, RBMS2, LOX, MSN, ENPP2, NPEPPS, PCOLCE, VPS35, FLNB, CFH, STC1, CALR, EMILIN1, CAMK2D, HTRA1, ARPC1A, C7, RBM7, PRDX5, MT1X, ANPEP, UBA6, NUMB, SERPINB2, IRS2, CDK16, NEK1, FN1, PAFAH2, P4HA1, NUDC, CC2D1B, COPB2, ADAM10, HRAS, RAB32, SET, FBLN2, RAB11A, EGFR, RAB10, STXBP3, COL6A3, HNRNPA2B1, RRM2B, PTGS1, MT1E, RALA, PYGB, HMGB1, PSME2, FLNA, DYNC1H1, THBS2, CCL2, AGAP3, LRP1, GPI, TRRAP, ATOX1, EEF1A1, HNRNPA3, RPS11, COL4A2, AHSA1, FKBP4, PGD, HSPA4, RHOC, GTF2F2, PSMD8, PSME1, SLC2A1, TUBB4B, DHFR, SOD3, PRKAR1A, RPS27L, CCT4, GNS, GANAB, RPL36A, DOCK10, HSP90AB1, RAB7A, PCNA, HBD, CRIP2, AEBP1, SOD2, SLC39A14, FUBP1, CDA, ACTG2, SHCBP1, ABCC1, PTGS2, PHPT1, PRPF38A, NNMT, MAP4, CAPNS1, COL5A1, SEC23A, TYMS, CTSC, USF2, LTBP2, EREG, PPIB, MAP2K1, CDH6, PNP, TPI1, PXDN, SNX18, PRSS23, VCAN, SEC22B, EPB41L2, GRPEL1, IGFBP7, PIGK, HMGB3, CNN2, RCN3, EIF4A2, FGF7, FGFR1, GAS6, ADH5, TXN, DBNL, MVD, IGFBP2, CTTNBP2NL, IGFBP5, TPM4, PGLS, COL3A1, PTPRK, CAMK2B, PGM3, GNA12, DAG1, CSF1, CYFIP2, TPM2, PPP2R1A, IMPDH2, PRDX6, ATP6V1B2, LGALS1, HKDC1, ATP6AP2, FAM3C, USP5, TNFRSF11B, TAGLN, NUDT5, GDI1, FBLN5, HK1, GBE1, PCMT1, COL6A1, TTYH3, ENO1, C1R, FASN, LMNB2, OAF, MMP3, STC2, DSP, HSPA4L, PSMB7, GSTO1, PDIA4, ICAM5, PLS3, PPFIBP1, PSMB6, IARS2, UBA52, FBXL18, ENO2, PC, VEGFB, TSPAN9, TXLNA, IDH1, CD59, PLIN3, AREG, HNRNPM, DDAH1, MAMDC2, GLRX, CCT3, HMGA2, DNAJB11, ACTN1, COL6A2, SDC4, CTPS1, PGK1, SFPQ, HSPA9, MINK1, ESYT1, HMGA1, SNX9, RPL22, ITGB3, RRBP1, CALD1, DCN, VEGFC, SDCBP, FBLN1, PDIA6, SERPINF1, RAN, COTL1, DNAJC8, SSBP1, SNRPG, CD248, MATR3, HSP90B1, CDC34, MYH10, KLC1, HSPA5, GPX1, STIM2, TFPI2, SCRN1, LRP8, TGFBI, MXRA5, ATIC, PSMB2, S100A6, PSMA7, IGF2R, ACBD3, GSTP1, RABEP2, RPSA, PSMB4, CAPZB, SERPINE1, PKM, PLXNB2, PABPC1, SPARC, TNFRSF1B, ITGAV, S100A13, COPA, NID1, CSRP2, PTGES3, MARCKSL1, COL18A1, ICAM1, MYL9, LTBP4, PRDX2, HSPH1, CSTB, TPM1, EIF3I, CST1, EIF3B, HMGN2, PTK7, COL12A1, FSTL1, B2M, MYL6, FKBP14, SDC2, ACLY, DPP4, PDLIM5, TWF2, GSPT1, NAP1L1, LMNB1, RRM2, PDIA3, PTMS, TIMP1, FUS, RAD23B, CAND2, CST4, RANBP1, PEPD, IPO9, MAP1B, COL11A1, UBB, PSAP, CLTA, CD44, STAT1, STOM, P4HB, ACO1, CD63, VGF, DUT, POSTN, MVP, PDCD6IP, NRG1, MFAP4, SMS, MAN1A1, MANF, SORD, MOXD1, SEPTIN11, ACOT7, HNRNPD, MTHFD2, HNRNPA1, AURKAIP1, F3, STMN1, BAG3, HNRNPDL, PSMC5, PHB1, NGF, LAMA5, VAT1, HSPG2, CAP1, NUP93, WDR1, MFGE8, PRMT1, CDV3, NEO1, PPP1R14B, MAP4K4, LRPPRC, SUMF2, RHOA, SH3BGRL, FBN2, PRKAR2A, ATP2B4, F10, LGALS3, BST1, DNASE2, STIP1, TGFB1, PPP1CA, NES, AKR1C1, NRP1, APOE, EIF3F, CDC37, GALNT5, LRBA, COL1A1, OSTF1, PVR, FABP3, ATRN, CLASP2, LAMC2, SERPINH1, MAP2, LMAN1, FDPS, PFDN2, SERPINE2, BCAT1, TUBA1A, TUFM, PALLD, ALDOA, GM2A, IQGAP1, PANK2, EEF1B2, ARHGEF18, PAFAH1B2, ARCN1, EFEMP2, KLF4, LOXL2, NCF2, CXCL12, LASP1, ANXA6, COMP, CBX3, FKBP1A, PTBP1, UTRN, THY1, MLLT1, NSF, ERP44, COL14A1, CTSD, PSMD2, PTX3, EIF4G2, ACTR3, B4GALT1, CDH13, SEC13, PCBP2, UBC, MRC2, IGFBP3, SEPTIN9, PPP1CB, ACTA2, SORBS3, PARVA, ATP2A3, PDLIM4, FAS, CNN3, MYH9, YWHAQ, COL15A1, DOCK9, CPOX, GNA13, CST3, ACTR1A, TPP1, SERPING1, FBN1, FLNC, CTHRC1, S100A10, RAB33B, GPC1, RPL7, CORO1C, ACTB, CALU, LAMB1, LAMC1, SLC3A2, RAB5B, THBS1, MMP19, RBM3, COL1A2, MYO1B, SEPTIN2, ADAM9, SF3B1, MMP2, RCN2, HNRNPH3, NID2, LTBP1, RPL12, MMP1, HGF, FABP5, YWHAH, GALNT2, GLRX3, CAPN2, PCDH1, SH3BGRL3, PRSS3, COPG1, QPRT, S100A11, UCHL1, ITGA2, SPIN1, ARPC3, EHD1, PTGES2, EFNB1, FHL2, HADHA, ALCAM, VCL, SPOCK1, ANXA5, CCT5

Column: 43587_2024_575_MOESM3_ESM.xlsx-PMD-Sen_D2-Genes
Genes (602): SNX18, CORO1B, NUCB1, ICAM1, STOM, EGFR, PARVA, LRPPRC, DOCK11, HNRNPD, RAN, VEGFC, HMGB3, ARPC3, TBC1D4, PGAM1, EPB41L3, PGK1, GAS6, VCAN, S100A16, GALNT2, DSTN, TPI1, VEGFA, CDH13, URB1, FLNB, TYMS, UBE2N, HNRNPH3, STC2, PSMB3, F10, HMGB1, AIP, EIF4H, PRKAR1A, CYB5R3, SYNPO, DYNC1H1, SHCBP1, MANF, FKBP4, CST1, CSTB, PHGDH, MT2A, LRBA, GNB1, B2M, ACTR2, RAB14, TUBB2B, KLC1, GLUD1, SOD3, FGFR1, NID1, MSH2, AKR1B1, RPL4, BCL2L13, CTSC, TUFM, MAMDC2, FBN2, TUBA1C, THY1, ITGA5, MINK1, BLZF1, PCMT1, MMP3, TWSG1, EIF2S3, ARPC2, NEDD1, COL6A2, HSPA5, EIF3B, ANXA6, HGF, CAPZB, CSF1, AGRN, RAB32, PSMD8, GLRX3, HSPB1, SRI, LMAN1, CYFIP1, YWHAZ, SUMO3, TWF2, FSCN1, TWF1, TPD52L2, IL15, MYL6, NPM1, CDC37, PRDX2, EFEMP1, SPTAN1, PRSS3, CAPZA2, NEDD8, LAMC1, RAB11A, SUCLA2, DYNLL1, RPL15, HSPD1, RAB1B, COTL1, FBN1, MYL12B, SEPTIN11, COL1A1, CAB39, MVD, SDC4, CCT5, TKT, PRDX4, IMMT, VAT1, TNFRSF11B, CD248, CDK1, FGF7, TTYH3, YWHAB, IDH3B, MASP1, HNRNPM, HSPA13, BAG3, MYH10, NOMO3, PRSS23, UFM1, GBE1, RTCB, PFN1, PDIA6, ANXA2, TPM3, ISOC1, ATP2B4, PABPC1, COL5A1, SDCBP, DBNL, SPARC, COL7A1, ETHE1, TXN, HSP90B1, LOX, FBXL18, UCHL3, CAPZA1, CPTP, SORD, VAMP3, IQGAP1, GPC1, EZR, PCOLCE, ACO2, DCTN2, FAM3C, PSMB4, VTN, ALDH1B1, PLIN3, RPLP1, FLNC, ETF1, EIF5A2, LAMB2, THBS1, FSTL1, RPL18, RAB5C, VCL, PNP, HLA-A, SLC25A5, GAPDH, CCT2, COL15A1, CAPN2, SERPINB2, FKBP1A, G6PD, S100A11, WDR37, STAT1, ACTN1, RAB5B, SET, LUM, CKB, ARHGDIA, CLTA, HSPA2, FDPS, HNRNPA3, NUMB, DDB1, ARPC1A, PDIA4, LMNA, HNRNPA2B1, COL14A1, FAS, SH3BGRL3, FUBP1, PTGS1, PAFAH1B2, MMP1, RBMX, NUTF2, VEGFB, GNB2, ANXA1, HSPA4, PTGES2, UGDH, P4HA1, AHNAK, DYNC1I2, SUMF2, EPB41L2, ACTR3, GSTO1, CDH2, HMGA1, AP2A1, MMP19, IGFBP2, MAN1A1, ACLY, RPS14, EIF3A, IGFBP5, RHOA, GDI2, ATRN, CAP1, QSOX1, CTNNA1, ADD1, HSP90AA1, RNPEP, RAD23A, RNH1, RBM7, NES, PLTP, GNA13, ST13, HADHA, GSPT1, EIF3D, CAMK2B, MLLT1, UBC, ACO1, REXO2, ATOX1, EGF, VIM, CFL1, MTHFD2, PRDX1, YWHAH, PEA15, OPTN, CALD1, GNAI2, ALCAM, STIP1, MAP1B, NPEPPS, TBCB, RAP1B, IFI35, TPM2, GMFB, MOXD1, COL1A2, CTPS1, COL11A1, NME1, CCT4, C1S, COL18A1, ADAM10, COL3A1, CANX, IL6, MDH1, LAMA5, CAND2, RAB6A, UBA1, GM2A, IARS2, DYNC1LI2, ACAT2, TUBB4B, UBB, SDC2, HSPG2, COMP, RRM2, USP14, TNFRSF1A, LMNB1, TBXAS1, COL6A1, TCP1, DBN1, PTK7, PRKAR2A, AKR1C1, PRDX5, PPP2R1A, NAMPT, YWHAQ, HSP90AB1, FBLN1, CST3, VPS35, SLC39A14, PLAU, ADAM9, LGALS3BP, SDAD1, CAMK2G, PVR, ALDH1L2, DNAJB11, CALU, PIN1, YWHAG, CTHRC1, HMGN2, GLRX, HSPH1, MFAP4, GPI, TGFBI, PTGS2, CCT6A, PSMB7, RAB11B, FERMT2, ERCC6L, OTUB1, EIF5AL1, TXNDC17, GFM1, ITGB3, F3, MSN, UCHL1, DARS2, APOE, COPS8, LAMA1, S100A6, PHB1, CC2D1B, HBD, ACTA2, PPIB, ITGAV, PTX3, QPRT, PGD, ACTR1A, USP5, DHFR, OSTF1, CST4, CLIC4, PKM, VASP, IGFBP4, RRM2B, NASP, HNRNPU, EHD1, GSN, ACTB, SUMO2, MTPN, LTBP4, CYCS, NT5E, LAP3, RAB7A, ENPP2, CLUH, NDRG1, PANK2, ANPEP, PRPF38A, PPP1CA, EREG, SPOCK1, NCF2, TUBA1A, RCN1, NRG1, MAP4, COMT, GPX1, HK1, DDX39A, PYGB, STIM2, FKBP9, CCL26, PFDN2, CHMP1A, RAC1, HSPA9, SERPINF1, ACOT7, TOMM34, AHCY, PSMD2, CSRP1, ANXA5, GLO1, PDIA3, MAP2, ACTG2, ABCC1, EIF3I, C7, CRIP2, TUBB6, PLS3, MDH2, PFN2, STXBP3, LIMA1, PRDX3, FBLN2, CCT7, KIF5B, TIMP1, ASCC3, GANAB, ARPC5, RCN2, PCDH1, JUP, ARPC4, PFDN1, HTRA1, GRPEL1, BST1, PPA1, CSPG4, PPIA, COL5A2, TFPI2, ACTG1, PEPD, MAT2A, PXDN, NONO, GRN, RPL36A, WDR1, PPFIBP1, RPL13A, EFEMP2, CDC42, COL6A3, RPL21, DSP, UTRN, CLEC3B, AEBP1, A2M, CTSD, RHOC, PDLIM7, RPS26, SPTBN1, NEK1, KIF1B, RRP7A, PRNP, CFH, NID2, SMTN, PTPN13, MAPRE1, IPO5, EEF2, HMGA2, MVP, CD59, KPNA1, PSAP, KITLG, IMPA1, PGLS, SLC3A2, HSPA8, RPS13, LMNB2, SFPQ, THBS2, PLXNB2, CTSB, MYL12A, TRRAP, PRDX6, PDCD6IP, CNN2, SLC2A1, CCT8, SLC1A5, GOLM1, LTA4H, MYO1B, NEO1, DCN, AHSA1, CCT3, ICAM5, LAMB1, ERP44, SMPD1, APEH, CALR, PDLIM5, EMILIN1, LAMA4, FHL2, TSPAN9, FBLN5, COL4A1, LTBP1, LRP1, CCL2, GDI1, ANP32B, PSMB6, PA2G4, UBA52, NNMT, RALA, IDH1, MAP2K1, PTMS, FABP5, EIF4EBP1, CMPK1, RAB1A, RPL18A, ATIC, IGFBP3, FABP3, FBL, CDC34, TUBB2A, S100A4, SLC25A6, RPS11, RRBP1, STMN1, RABEP2, COL12A1, COL4A2, SERPINH1, LOXL2, CFL2, RAB10, CLU, LYN, MXRA5, GALNT5, MOB1B, TPM1, DUT, GNG12, POSTN, NUP93, CNN3

Column: 43587_2024_575_MOESM3_ESM.xlsx-PMD-Sen_D3-Genes
Genes (509): NDRG1, IL6ST, CRIP2, CTSC, RPL14, LARP7, CAPZB, LRRC47, SHCBP1, CHMP1A, FKBP1A, PPIA, RPL21, CSRP1, RHOA, SH3BGRL3, RB1, PPIB, ADAM9, CORO1B, S100A4, PXDN, PEBP1, SIL1, PYGB, GRN, FBXL18, FBLN2, F3, RPS3, RNH1, TKT, TTYH3, HADHA, G6PD, HMGB3, PHGDH, EFEMP1, COL1A1, PPFIBP1, MYL9, CSTB, UTRN, HSPA13, GOLM1, SDC4, GSN, STC2, PSAP, COL3A1, MDH2, FUS, FBN1, MXRA5, MMP19, FBN2, COMP, THBS1, PGD, CTSD, NNMT, MMP14, HSPB1, PCMT1, RPS19, LMNB1, CDC42, PGAM1, RAB2B, RPS12, MFAP4, LTA4H, USP5, SMPD1, RBMX, EIF4EBP1, C1S, S100A6, FDPS, RPL4, PABPC1, GLO1, CAPZA2, DNAJB11, LAMB1, DOCK10, UCHL1, PAICS, MYL12A, PFN2, CD151, BST1, RACGAP1, SERPINF1, DSTN, CDH6, RPS16, PRDX6, RPL18, COL7A1, MAN1A1, PRDX5, HSPA2, LRPPRC, PHB1, RAD23B, FUBP1, HNRNPA3, REXO2, NOMO3, HMGB1, ACSL4, SOD3, SEPTIN11, LOXL2, SFPQ, AKR1C1, MTHFD2, SYNCRIP, CFH, ICAM1, PLAT, ETHE1, SNX18, ACTR1A, PSMB4, EIF6, PLAU, DCN, CXCL8, PEA15, TRRAP, HK2, COPB1, SF3B3, GMFB, ISOC1, ACTB, HNRNPAB, RAB32, HLA-C, ATP6V1C2, TIMP2, TUBA1B, CXCL1, NR3C1, UBE2V2, ACTG2, NAMPT, CAPN2, COL4A1, COL6A2, HNRNPK, ATP2B4, MAP4K4, RPS14, GPC1, CTNNA1, SLC3A2, ANP32B, TNFRSF10C, RPL27A, HNRNPA1, TBCB, RAB5B, COL6A1, A2M, RPLP1, PDIA3, MYL6, MVP, NUFIP2, RPL13, HNRNPD, BCL2L13, PLOD1, IGFBP4, FSTL1, TUBB6, SNRPG, DPYSL2, NID1, TPI1, SLC2A1, EHD2, GANAB, LAMA1, PHPT1, CDC37, EEF2, CDH2, CST3, ANXA2, EIF3F, CCT3, CTSB, RPL10, KANK2, S100A11, EHD1, ENPP2, CANX, TNFRSF1A, TUBA1A, COL4A2, EPB41L3, RPS26, RPL27, PDIA4, RPL18A, PDIA6, HLA-A, RPL13A, HGF, CCL2, PRPF19, CCT7, PLIN3, DDX39A, TUFM, RPLP2, RAB1B, CYB5R3, TPD52L2, IGFBP3, STIM2, SPTAN1, DARS2, ARPC3, IFI35, RPS28, EIF4G2, MDH1, CSPG4, B2M, DYNC1LI2, LGALS1, LRBA, CD59, XPO1, AKAP12, STOM, SRRT, SSBP1, PSMB6, PKM, BGN, COL6A3, THBS2, UBB, SPARC, PTGES2, VAMP3, CAP1, TPBG, PPP2R1A, SLK, COTL1, CYFIP1, ACLY, TGFB1, MTPN, DDB1, RPS5, RPL36A, ACBD3, PFDN1, RICTOR, SEPTIN9, HSP90B1, ICAM5, NUCLEOLIN, RAB1A, NUTF2, SDF4, GM2A, LMAN1, ST13, CAMK2D, FABP3, LMNB2, PRPF38A, ADD1, LOX, HMGA2, COL12A1, SMTN, TUBB2A, TPM4, PGLS, CALD1, CAMK2G, RPL15, TAGLN, NSF, CSRP2, RPS21, RPS29, OPTN, HSPA5, CSF1, PTK7, AHCY, TNC, MFGE8, IGFBP5, ILF3, JUP, RPL6, MINK1, RPL35, EGF, SOD1, ITGA2, UBA1, CAPNS1, STAT1, PFKP, SERPINH1, COL5A2, COPE, GNAI2, MYH10, ACTA2, TBXAS1, COL18A1, MATR3, RPL22, ATP6AP1, ANXA6, FBL, TXNRD1, SSB, CFL2, SORD, MANF, PHC2, C1R, PAFAH2, PRDX2, CBX3, PUM2, NUP155, ALCAM, COMT, RPS11, ITGAV, GPX1, EIF3I, RPS27L, MYL12B, CLIC4, PARK7, NRG1, SLC39A14, GDF15, SET, CFL1, CTHRC1, DPYSL3, ZNF207, MAMDC2, CDK1, TMEM259, ANXA1, YWHAG, GMPS, MSH2, QPRT, CD63, PRPS2, PTGS1, MMP10, PTBP1, EPB41L2, RCN3, CD81, UBA52, APOE, GBE1, MAP2, EMILIN1, AHNAK, SYNPO, ERCC6L, HBD, RRM2B, TYMS, RPL8, PANK3, HTRA1, DSP, COL15A1, AP2A1, MOXD1, PPT1, VPS39, TALDO1, NAGLU, TIMP1, TXNDC17, RBM7, PSMD2, PRDX4, MAN2B2, NASP, ALDH1B1, S100A10, HMGN2, HNRNPU, NPC2, UGDH, PIN1, CKB, BAG3, TUBB2B, DBN1, VEGFA, DBNL, TPM2, PCNA, HDGF, GDI1, TFG, NUP85, NOMO1, IPO9, TGFBI, PTPN13, STMN1, HNRNPDL, AURKAIP1, FGF7, SPTBN1, PSMD8, HNRNPA2B1, NEDD1, RPSA, ATOX1, GNG12, PVR, RPL31, IGFBP2, MVD, CDC34, FHOD1, ADAM10, SNRNP200, SCRN1, RPS13, RRM2, LRP8, DYNLL1, RANBP1, EEF1A1, PLAUR, ALDH1L2, CST4, NPEPPS, RHOC, COL14A1, ACOT7, CAPG, COL11A1, TNFRSF11B, SQSTM1, PARVA, PFN1, SERPINB2, ACO2, HNRNPC, GAS6, POSTN, RPL36, FGFR1, FYN, VAT1, C1RL, CSE1L, HNRNPM, SLC1A5, RPS9, MAT2A, MYO1B, DHFR, LTBP2, CXCL12, PTGR1, MAP4, IGFBP6, PCOLCE, ALYREF, MAP1B, CTSL, GAPDH, PSMA3, FBLN1, IL15, HNRNPH3, DUT, IDH1, RAB11A, COL5A1, FLNC, AEBP1, PAFAH1B2, SDCBP, RRBP1, FERMT2

Column: 43587_2024_575_MOESM3_ESM.xlsx-PMD-Sen_D4-Genes
Genes (520): TXNRD1, TPM4, EIF6, HMGB1, RAB5B, SLC39A14, MYL9, OPTN, PPP1CA, TNC, CD109, ZNF207, TOMM34, LMNB1, ACO2, DBNL, PSMA5, LAMA4, RRM2, PPT1, TBXAS1, PIN1, DUT, PEBP1, SLC1A5, RPS28, HSP90B1, AP2A1, GPC1, DSTN, APOD, ITGA3, MT1E, RPL22, PVR, CTHRC1, PYGB, ASPH, RPL8, COL6A3, IGFBP2, HDGF, LOX, TXLNG, IGFBP4, TCP1, PLIN3, CBX3, COL1A1, S100A11, MYDGF, CFH, TNFRSF10C, CDH6, HNRNPA2B1, VEGFA, EIF3F, GSN, ANPEP, PLAT, PRPF19, TBCB, GNS, GALNT5, SNRPG, LTA4H, ACTR1A, ASCC3, HSP90AA1, RPS27L, MOXD1, COPA, SLC25A6, ITGB1, P4HA1, COL12A1, CBR3, FABP5, DDX39A, CAMK2D, MAP4, DCN, RB1, ATP6V1C2, SYNCRIP, GANAB, NAP1L1, GMFB, VEGFC, RBM7, PSMA3, FUS, LMNA, WDR37, RAB11A, PCOLCE, MYH10, COL14A1, FDPS, HSPE1, TUBA1B, PLS3, RRM2B, CPQ, PFN2, COL4A1, GPI, HMGB3, MYL12A, LRRC59, COL15A1, RPL21, HEXB, CTSZ, ACTR3, SET, CAPG, YWHAH, PPIB, MFGE8, ACOT7, CD63, DBN1, GDF15, CCT2, MSH2, PCNA, AKR1C1, SERPINF1, PTGES3, PLAUR, PSMC6, TUBA1C, DYNC1LI2, TUBA1A, B2M, POSTN, PON2, STMN1, EZR, DPP4, RHOC, SHCBP1, SLK, TNIK, LIMA1, CSRP2, SNX18, SPIN1, GDI1, EPB41L3, DYNC1H1, COL5A1, ITGAV, UBE2V2, PDLIM7, PRDX6, PNP, GNAI2, LTBP2, TPM2, EHD2, HGF, PLOD1, SF3B3, HSP90AB1, ANXA3, PRSS23, HNRNPH3, HNRNPA3, ITM2B, DSP, NSF, NEDD1, GNPTG, KIAA0930, C1R, TGFBI, COL3A1, HNRNPD, IL6ST, PA2G4, SH3GL1, PAM, CSE1L, NAGLU, ST13, HNRNPH1, PPAT, FGF7, LMAN1, PAICS, ANXA6, IPO9, FBL, SNRNP200, ATP2B4, ILF3, HLA-A, SERBP1, HNRNPDL, PLOD2, LGALS3BP, AHCY, BAG3, DHFR, PABPC1, RPS29, FSTL1, NUDC, CTSC, ERCC6L, GALNT2, PPP1R14B, TUBB2B, TMEM259, OS9, TRHDE, CD59, SIL1, PHPT1, COPE, CCT5, ALDH1B1, CDK1, HNRNPK, RPL36, THY1, SLC25A5, REXO2, CKAP4, RPS12, TXN, SPTBN1, THBS2, HTRA1, GM2A, NT5E, BGN, PCBP2, CSPG4, COL6A2, S100A6, COMT, JUP, LRP8, MMP19, ETHE1, MXRA5, SAMD4A, FHL2, ATOX1, MINK1, TTYH3, HNRNPC, MMP14, TUBB4B, RPS19, RANBP1, SEPTIN11, GOLM1, G6PD, HLA-B, C1S, SDCBP, ANP32B, PHC2, SERPING1, CTPS1, KANK2, CSTB, FBLN2, GGCT, FAM3C, ATP6AP1, VAT1, CXCL5, PSMA7, GOLGB1, GMPS, FERMT2, EFNB1, LAMA1, SYNPO, AKAP12, PRDX5, TPD52L2, SDC4, STOM, RPS9, CORO1C, FYN, CSF1, RAD23B, GSTP1, CDH2, RUVBL1, IFI35, PLAU, NDRG1, VPS39, DARS2, RPL18A, VASP, NPM1, CD248, TGFB1, NR3C1, QPRT, SSB, KITLG, FABP3, PRDX2, RAB32, FHOD1, TUBB2A, MVD, FKBP1A, EIF4EBP1, MAP4K4, ACTG1, FBXL18, SLC3A2, CYFIP2, PGD, TXNDC17, PTGS1, MAP1B, CYB5R3, MAN1A1, RPS14, TNFRSF11B, PUM2, RICTOR, HADHA, LACTB, SERPINH1, RAB38, COTL1, GNG12, RCN3, COL7A1, NUP85, TRRAP, PDIA4, PXDN, MATR3, ANXA2, VAMP3, SERPINB2, SH3BGRL, GSPT1, BCAT1, TIMP2, HNRNPM, SMPD1, TAGLN2, EHD1, SLC2A1, IGF2R, COL18A1, UBE2N, ITGA2, CCT6A, NRG1, GRN, CMTM6, DST, NCSTN, NOP14, DPYSL3, FAS, RPL15, FUBP1, UGDH, CAPZB, MDH2, HSPA2, UCHL1, YEATS4, MAMDC2, RAB1A, GREM2, RAB33B, SRRT, A2M, LSM3, RBMX, RPL18, PSMA4, TYMS, EEF1B2, DPYSL2, SUMO2, COL5A2, SFPQ, CXCL12, ACBD3, ATP6AP2, MVP, GAS6, NID1, FBN1, NPC2, QSOX1, COL4A2, LMNB2, CTSL, MT2A, NUP155, ENO1, HNRNPU, GPX1, AIMP1, RPL36A, MMP10, APP, G3BP1, HSPD1, FBN2, COL6A1, PRPF38A, TKT, PTPN13, COL11A1, RUVBL2, LUM, PRPS2, GGH, IRS2, ENPP2, EEF1A1, PTBP1, MAT2A, KHSRP, MANF, HBD, NASP, RAB5A, PDIA3, CTSA, COLGALT1, HSPH1, TNFRSF1B, XPO1, SMS, PPIH, CDC37, DOCK10, NAMPT, LRBA, MACF1, PDIA6, AEBP1, THBS1, DNAJB11, UFM1, EIF5A2, ELAVL1, PFKP, SDF4, UBA52, PPP2R1A, MRTO4, RPL27, ARPC5, PHGDH, STIM2, PTMS, IDH1, RPLP1, STC2, FGFR1, HNRNPAB, PPP1CC, FLNA, PEA15, PSMD6, HSPA13, CTTNBP2NL, EIF4G2, MTHFD2, EEF2, CORO1B, PSAP, NUCLEOLIN, FGFR3, HSPA9, TFG, BCL2L13, DDB1, CTSD, ALYREF, PRKAG2, HK2, HSPA5, MMP2, AREG, ESYT1, TALDO1, ITGA5, MAP2, RACGAP1, TXLNA, SH3BGRL3, HMGA1, TOR1AIP1, SPTAN1, EMILIN1, HMGN2, SQSTM1, CD81, HNRNPA1, RPL13A, MAN2B2, FBLN1, API5, CST3, CAMK2G, CDC34

Column: 43587_2024_575_MOESM3_ESM.xlsx-PMD-Sen_D6-Genes
Genes (434): GNPTG, CORO1C, NPC2, PFKP, RB1, PA2G4, TGFBI, HNRNPD, RAB5B, EGFR, PHGDH, ACO1, CLIC6, BGN, HSPA2, ATIC, PRDX2, NUCB2, SDC4, HLA-A, POSTN, S100A10, CD59, ACTG1, COMP, MINK1, SERPINH1, LAMA4, HNRNPAB, GSPT1, IPO9, OPTN, COL18A1, DHFR, CYB5R3, GALNT5, ANPEP, CCT5, PRPS2, UPF2, PCOLCE, RPE, FUBP1, NUMB, PPP2R1A, EIF2S1, FDPS, ANP32B, NACA, PTGES3, YWHAH, RAB38, HGF, VPS39, CDK1, HADHA, NASP, KIAA0930, HSPD1, TMEM259, DSTN, MAPRE1, BSG, HNRNPA1, PTMS, SLC25A5, SCRN1, COL3A1, ATP6AP1, ENO1, NUP85, DBI, SERPINE2, CDC34, HDGF, ACSL4, CDC37, MANF, LMAN1, QSOX1, CORO1B, PRPF38A, HSPA8, MAN2B2, GLRX, LTBP2, UGDH, TPM1, TNFRSF11B, HMGB3, ELAVL1, COL14A1, SAMD4A, GMPS, PLOD1, GPX1, NOMO3, LMNB1, COL4A2, SPOCK1, RAN, RPS28, SIL1, CTSA, HNRNPK, IGFBP7, ACTR1A, PCCA, MAP2, SNRNP200, HSPE1, PON2, COPE, HMGA2, EPB41L2, URB1, IGF2R, CSTB, EIF4G2, HMGN2, G6PD, TAGLN2, VASP, MMP1, TFPI2, KIF5B, STC2, EZR, CKAP4, LAMP1, ITM2B, DAG1, KIF1A, KHSRP, FKBP1A, LARP7, DDB1, PGLS, NID2, SPIN1, PPT1, PLAT, RRM2, FBLN1, COL12A1, ACTA2, HSP90AB1, SERPING1, TUBA1C, PEA15, HMGB1, WDR37, MAT2A, PRDX4, XPO1, LSM3, VAMP3, BCL2L13, MMP14, TNFRSF10C, ABCF1, VAT1, NUP155, PSMA4, SLK, ATP6AP2, MYH10, ILF3, TRHDE, MMP10, DARS2, COMT, ESYT1, FABP3, PRNP, RICTOR, NCOA5, EREG, STAT1, TYMS, CSRP2, TPM2, AEBP1, ABR, FGFR1, GNS, RPS19, HSPB1, CD81, APP, UGP2, NOP14, COL15A1, HTRA1, RBM7, COL4A1, EIF4EBP1, MFGE8, HSPA13, EIF6, TUBA1B, API5, LOX, CXCL5, DUT, LGALS3BP, MXRA5, IGFBP4, CCT6A, PAICS, SNRPG, SMS, GSTP1, GNL2, PDLIM1, FABP5, OAF, UCHL1, CSF1, UBA6, KPNB1, CAMK2B, GM2A, GSTO1, MSH2, CTSD, NAP1L1, PPP1CC, THUMPD1, NPM1, FBXL18, SHCBP1, TKT, CD99, CBX3, NCSTN, RACGAP1, SF3B3, CSPG4, LIMA1, COL1A1, GSN, PC, CFH, GGH, ALDH1L2, CKB, JUP, SERPINF1, PDIA4, NUCB1, EEF1B2, SSBP1, PTBP1, SYNCRIP, GDF15, APOD, NAA25, NRP1, MVP, DPP7, TIMP2, HSPA5, HEXB, LRBA, DDX39A, CDS2, MYH9, HNRNPU, CNN2, SNX18, UBB, IGFBP3, SLC1A5, IGFBP5, SRRT, RRM2B, FERMT2, RUVBL2, RHOC, FLNA, PPIP5K2, SFPQ, COL6A3, IL6ST, SET, PDLIM5, ZNF207, FUS, MYO1B, GNAI2, NRG1, ACOT7, FYN, COL5A1, PRDX6, OS9, MATR3, PCNA, SDCBP, CST3, PSMA3, NR3C1, CCL2, PANK3, NEDD1, ITGAV, CD44, HNRNPA3, HSPA9, PRSS23, AAMDC, RNH1, SERPINB2, KIAA1671, NUCLEOLIN, SUMO2, STMN1, THBS1, DNAJB11, TBCB, PRMT1, TUBB4B, MYDGF, CPTP, STIM2, SLC39A14, CCT2, NDRG1, PRPF19, MYL9, MYL12A, CPQ, UTRN, DPP4, BAG3, DYNC1LI2, ERCC6L, SDF4, CSE1L, SERBP1, MRTO4, GTF2F2, PSAP, MAN1A1, CTSB, CD63, SLC3A2, COL5A2, G3BP1, HNRNPH3, DSP, PRDX5, COL7A1, TUBB6, IPO5, CDH2, GAS6, AP2A1, BMS1, MMP3, ENPP2, MVD, S100A11, MTHFD2, SLC25A6, CYFIP2, THBS2, PVR, UBA52, CAMK2G, TPM4, HNRNPH1, RANBP1, CXCL12, UBE2V2, TNFRSF1B, HNRNPM, RBBP4, MAP1B, CDV3, NID1, ALYREF, PPAT, CTPS1, SMPD1, FRYL, HSP90B1, ECD, TXNDC17, ATOX1, PHPT1, RPL36A, CTSC, ATP2B4, LAMB2, SH3BGRL3, PPP1R14B, AKAP12, AIMP1, HNRNPDL, FGF7, CDH6, ACTR2, C1R, DOCK10, REXO2, TRRAP, FBL, HNRNPA2B1, FBN1, RBMX, PROCR, PCBP2, LMNB2, GDI1, RUVBL1, THY1, DPYSL3, PAM, FBN2, QPRT, GAA, PYGB, GBE1, PLIN3, DDAH1, SSB, NAGLU, PEBP1, RAB11A, EMILIN1, GRN, ACTN1
